Paper: PMC3525162
Source: Rummagene, which extracts columns of genes from supplementary tables. Genes are given as human symbols even where the study used another organism, and not in the table's order.

Column: 1479-7364-2-6-383.nxml--Gene
Caption: translational efficiency are known to play roles in conditions including autoimmune disease (CTLA4[9]), malaria (DARC[**1**)  Genes with non-coding variants affecting diseaseCATCCR5CD209CRPCTLA4DARCDAT1FCRL3GSK3BIGFBP3INSIPF1MMP-1MMP-3NFKB1RETSMYD3TNF
Genes (17): ACKR1 CAT CCR5 CD209 CRP CTLA4 FCRL3 GSK3B IGFBP3 INS MMP3 NFKB1 PDX1 RET SLC6A3 SMYD3 TNF
